Paper: PMC10995767
Source: Rummagene, which extracts columns of genes from supplementary tables. Genes are given as human symbols even where the study used another organism, and not in the table's order.

Column: mmc2.xlsx-S1_7-Immune_Subtype
Genes (5): C2, C3, C4A, C5, C6
